Paper: PMC9837939
Source: Rummagene, which extracts columns of genes from supplementary tables. Genes are given as human symbols even where the study used another organism, and not in the table's order.

Column: 13046_2022_2573_MOESM1_ESM.docx-2-Gene
Caption: who underwent surgical resections at the First Affiliated Hospital of Huzhou University between January, 20**1**  Additional file 1: Table S1. Relationship between STRIP2 expression in NSCLC and clinicalpathological characteristics. Table S2. Sequence of primers used for qRT-PCR. Table S3. Genes of mass spectrometry. Table S4. Downregulated gene expression of STRIP2 knockdown RNA-sequence data. Table S5. 16 overlapping genes of STRIP2 knockdown RNA-sequence data and two published IGF2BP3 RIP-sequence data and GEO database (GSE90684). Fig. S1. The expression levels of P300 and CBP were increased in NSCLC. Fig. S2. C646 does not affect A549 and PC9 cell viabilities. Fig. S3. IGF2BP3 did not affect STRIP2 expression. Fig. S4. The number of different genes of STRIP2 knockdown RNA-sequence. Fig. S5. IGF2BP3 affected the content of m6A positive TMBIM6 level. Fig. S6. Knockdown of TMBIM6 promoted NSCLC cell apoptosis. Fig. S7. The correlations between STRIP2 or IGF2BP3 and TMBIM6
Genes (20): CCT6A, CMC2, DDX3X, DDX5, FXR1, FXR2, G3BP2, G6PD, GNL3, HSPA9, IGF2BP2, IGF2BP3, LMNA, NONO, PABPC1, PABPC4, PHGDH, PTBP1, RBM14, STAU1

Column: 13046_2022_2573_MOESM1_ESM.docx-3-Gene_name
Genes (50): ADORA2A, ANPEP, ANXA10, BDKRB1, BDKRB2, BTBD3, CCL20, CDKN1C, CES1, CLDN4, CORO2B, DEFB1, EGR2, FBN2, G0S2, GCNT3, GRIN3B, HEY1, IL1A, IL1B, IQCN, ISY1-RAB43, KLF4, KRT6B, LRRC32, LTB, MAP1A, MME, MYO18A, NDUFC2-KCTD14, NUDT16, PTX3, RALB, RDH16, RGCC, RGS17, RGS2, S100A8, SCNN1G, SGK2, SOD2, TFAP2E, TH, TNF, TOMM6, TRAPPC5, TRIM31, ZNF467, ZNF490, ZNF843

Column: 13046_2022_2573_MOESM1_ESM.docx-3-Gene_name_1
Genes (74): AKR1C1, ALDH1A1, ALDOC, ANKRD36C, ANXA2R, AOC1, ARL14, ATXN7, BCL2L11, BCL3, BMF, BTN3A2, CA2, CAPN5, CDON, CHD5, CLIP2, CSPG4, CXCL1, DOCK4, DUSP6, FAM167A, GABARAPL1, GBP2, GPANK1, GREP1, HDAC9, JAK3, KCTD18, KREMEN1, LNX1, MICAL2, MOGS, MRPS9, NR1D1, NR5A2, PADI4, PDK4, PDP2, PDZK1IP1, PECAM1, PER1, PEX2, PLIN4, PNRC1, POLI, RHCG, S100A9, SAMD11, SGPP2, SIRPG, SLC28A3, SLC30A3, SPATA2, SPIN1, SPRR1A, SPRR1B, SRRM3, ST6GALNAC2, STARD4, STRIP2, TMBIM6, TMC8, TNFAIP3, TNS1, TREML4, TSN, TSPAN17, VIM, WDR6, WFDC2, WNT4, ZNF133, ZNF862

Column: 13046_2022_2573_MOESM1_ESM.docx-3-Gene_name_2
Genes (66): ABHD14B, ADAT3, AEN, ANKRD1, ARPIN-AP3S2, BCL2L2-PABPN1, BDNF, C4BPB, C5orf24, C8orf44-SGK3, CCDC137, CDK2AP1, CHAC2, CPA4, DDX20, DIO2, DKK1, EIF5, ENTPD1, EPGN, F11R, FAM216A, FSTL4, GABBR2, GALNT4, GJA5, GRB2, GREM1, HLX, HTR7, IGFBP5, KRT4, MGAM, MPZL1, MTAP, MYOZ1, NABP2, NBPF14, NCLN, NEXN, NKX1-2, OTUD6B, PALM2AKAP2, PEG10, PRR5L, PSG5, RAPH1, RTKN2, SACK1H, SCARA3, SERPINB7, SGSH, SIX2, SLC15A2, SLC26A2, SNX27, SOCS2, SULT1A3, SUSD2, TLCD4-RWDD3, TMEM198, TMEM201, UBE2D4, VGF, ZNF778, ZNF786

Column: 13046_2022_2573_MOESM1_ESM.docx-4-Gene_name
Genes (16): ABHD14B, ATXN7, BCL3, BTBD3, CDK2AP1, EIF5, GABARAPL1, KREMEN1, MOGS, OTUD6B, STARD4, TMBIM6, TSN, TSPAN17, WDR6, ZNF133
